Paper: PMC11410968
Source: Rummagene, which extracts columns of genes from supplementary tables. Genes are given as human symbols even where the study used another organism, and not in the table's order.

Column: 41598_2024_73101_MOESM1_ESM.pdf-1-Gene
Genes (19): MEIS1, LEF1, DVL3, LIF, MAP3K7, FOXD3, BMP4, KLF4, CDH1, BMPR1A, BMPR2, MAP2K4, CD44, FZD4, CTBP1, MAPK11, FZD1, IL6ST, JARID2

Column: 41598_2024_73101_MOESM1_ESM.pdf-1-Gene_1
Genes (24): UTF1, VIM, PPP2R5E, STAT3, NRAS, NLK, POU5F1, ZFHX3, SMARCAD1, PAFAH1B1, PPP2R1B, PRKCI, RAF1, WNT10B, PPP2R5C, PPP2R1A, PRKCH, SMAD9, RHOA, PPP2R5B, WNT3A, PPP2CA, PPARD, PPP2R2A
